Paper: PMC6771399
Gene lists read by software from the paper's tables and supplementary files (Rummagene). Names were converted to human gene symbols, whatever the organism studied; row order is not kept.

Column: supp_gr.248658.119_Supplemental_Material.docx-0-GM12878
Caption: Supplemental Material
Genes (33): ELF1, PML, SP1, MTA3, CTCF, TCF12, ZNF143, ZEB1, POU2F2, IKZF1, RAD21, TCF3, TAF1, NFATC1, FOXM1, RUNX3, NFIC, ATF2, BCL3, STAT1, EGR1, NFE2, SRF, CREB1, IRF4, CEBPB, REST, BCLAF1, PBX3, PAX5, EBF1, YY1, BATF

Column: supp_gr.248658.119_Supplemental_Material.docx-0-K562
Caption: Supplemental Material
Genes (48): ETS1, PML, ELF1, CHD2, MXI1, GATA2, RCOR1, TBL1XR1, TEAD4, PARP12, CEBPB, BHLHE40, EGR1, CBX3, ZNF384, BACH1, FOSL1, ZNF143, CCNT2, CAPNS1, YY1, HDAC2, USF1, MAFF, NR2F2, ATF3, TAF1, HMGN3, RAD21, MAZ, CEBPD, E2F6, JUND, TRIM28, HCFC1, REST, IRF1, HEY1, RFX5, CTCF, MAX, NFYB, ELK1, ARID3A, MAFK, ZBTB7A, SMC3, ATF1
